Paper: PMC12117998
Source: Rummagene, which extracts columns of genes from supplementary tables. Genes are given as human symbols even where the study used another organism, and not in the table's order.

Column: CBIC-26-e202500218.nxml-Table_1-Origin
Genes (12): CAMP, ZDHHC12, ZDHHC13, ZDHHC17, ZDHHC19, ZDHHC21, ZDHHC22, ZDHHC23, ZDHHC24, ZDHHC4, ZDHHC5, ZDHHC8
